Gene lists read by software from the paper's tables and supplementary files (Rummagene). Names were converted to human gene symbols, whatever the organism studied; row order is not kept.

Genes (1966): AADAT, AAK1, AASS, ABHD14A, ABHD14A-ACY1, ABHD18, ABHD6, ABITRAM, ABR, ABRACL, ABRAXAS1, ACACA, ACBD6, ACO2, ACOT7, ACP1, ACTG1, ACTL6B, ACTMAP, ACTR3B, ACTR5, ACVR2A, ACYP1, ADAMTS12, ADAMTS3, ADAMTS5, ADAMTS7, ADARB2, ADCK1, ADCY1, ADGRB3, ADGRG1, ADGRL2, ADGRV1, ADIPOR2, ADISSP, ADK, ADRM1, ADSL, AFAP1, AFF3, AGAP1, AGAP3, AGBL4, AGK, AGO3, AGPAT5, AGPS, AHCYL2, AHNAK, AHRR, AIMP2, AK3, AKAIN1, AKAP11, AKAP6, AKR1E2, AKR7A2, AKTIP, ALDH9A1, AMOTL1, AMZ2, ANAPC7, ANK2, ANKHD1, ANKRD10, ANKRD11, ANKRD12, ANKRD17, ANKRD36, ANKRD44, ANKRD45, ANKRD65, ANP32B, ANXA1, ANXA5, AP1AR, AP2S1, AP3S1, AP3S2, APAF1, APBA2, APIP, APLF, APMAP, APP, APPBP2, ARB2A, ARF4, ARFGAP1, ARFGAP2, ARFGAP3, ARFIP1, ARFRP1, ARHGAP12, ARHGAP15, ARHGAP17, ARHGAP31, ARHGAP5, ARHGEF10, ARHGEF12, ARHGEF37, ARID4B, ARID5B, ARIH2, ARK2N, ARL1, ARL10, ARL15, ARL17B, ARL3, ARL4D, ARL9, ARMC2, ARMCX1, ARMH3, ARPC1A, ARPC2, ARRB2, ARRDC1, ARX, ASCC2, ASPHD2, ASTN1, ATAD3A, ATF2, ATF7IP2, ATL1, ATOX1, ATP2B2, ATP5F1B, ATP5F1E, ATP5MC2, ATP5MK, ATP5PB, ATP5PF, ATP6V1E1, ATRNL1, ATXN1, ATXN7L1, AUH, AURKAIP1, AUTS2, AZU1, B4GALNT4, BAG1, BAZ2B, BBC3, BCAN, BCAS2, BCAS4, BCKDHB, BCL11A, BCL2L12, BCL7C, BCLAF3, BCOR, BEND5, BET1, BET1L, BEX1, BEX4, BLTP1, BLTP3B, BLVRA, BLVRB, BMP2K, BNIP3, BNIP3L, BOC, BORCS5, BPGM, BPTF, BRAF, BRD4, BRI3, BRK1, BSDC1, BTBD1, BTBD10, BTBD17, BTN2A1, BTRC, C11orf58, C11orf87, C11orf96, C12orf75, C17orf113, C17orf67, C17orf75, C18orf32, C19orf81, C1GALT1, C1GALT1C1, C1QTNF2, C1QTNF4, C1orf21, C1orf50, C1orf53, C1orf54, C2orf80, C4orf46, C6orf62, CA11, CA12, CAB39L, CACHD1, CACNA2D1, CACNG3, CADM2, CADPS, CAMK4, CAMKK1, CAMKMT, CAMTA1, CARHSP1, CARS2, CASP8AP2, CBFA2T2, CBLB, CBR4, CBX7, CCDC102B, CCDC107, CCDC124, CCDC136, CCDC171, CCDC3, CCDC90B, CCM2, CCND2, CCNG2, CCNH, CCNI, CCPG1, CCSER2, CCT8, CD200, CD2AP, CD47, CD58, CDC123, CDC26, CDC34, CDC37, CDC42BPB, CDC42SE1, CDC5L, CDH2, CDH20, CDH23, CDK11B, CDK14, CDK7, CDK9, CDKAL1, CDKN1A, CDYL, CECR2, CELF2, CEP104, CEP57L1, CEP68, CEP89, CEP95, CERS2, CERT1, CETN3, CFAP20DC, CFAP210, CFAP36, CFAP53, CFAP61, CFDP1, CGRRF1, CHCHD3, CHCHD5, CHCHD6, CHD6, CHD7, CHD9, CHID1, CHKB, CHMP5, CHRDL1, CHRNA3, CHRNA5, CHRNB4, CHST12, CHST3, CHTOP, CIMIP5, CIRBP, CIRSR, CITED1, CKAP5, CLASP2, CLCN3, CLEC11A, CLEC2A, CLIC1, CLIP1, CLK1, CLTA, CLU, CLYBL, CMC1, CMTM8, CMYA5, CNIH4, CNOT1, CNOT10, CNPY2, CNTFR, CNTN1, CNTN4, COA1, COG1, COG5, COL4A5, COL5A1, COMMD1, COMMD10, COMMD3, COMMD5, COMMD8, COMMD9, COMT, COPB1, COPRS, COPS7A, COQ3, CORO2B, COX11, COX16, COX17, COX20, COX5A, COX6A1, COX7A2, COX7B, COXFA4, COXFA4L2, CPAP, CPE, CPEB4, CPSF6, CPXM2, CRABP2, CRACD, CREG1, CRIPT, CRTAC1, CRYGS, CSMD3, CSNK1G1, CSNK1G3, CSPG5, CSRNP2, CSRNP3, CSRP2, CSTF2, CTDSP2, CTNNAL1, CTNNBIP1, CTNNBL1, CTTNBP2, CUEDC2, CWC15, CYB561D2, CYB5D2, CYFIP2, CYP4V2, CYRIA, CYRIB, DACH2, DAD1, DAP3, DBF4, DBNDD2, DBP, DCAF10, DCAF13, DCAF15, DCAF6, DCC, DCDC2, DCDC2C, DCK, DCLK2, DCP1B, DCPH1, DCTN3, DCTN6, DCUN1D5, DDIT3, DDRGK1, DDT, DDX46, DEAF1, DECR1, DEGS1, DEMA1, DENR, DERL2, DGUOK, DHRS4L2, DHRS7, DHX16, DHX29, DHX32, DHX40, DHX57, DIAPH2, DIAPH3, DIP2C, DIRAS2, DIS3L2, DIXDC1, DKKL1, DLK2, DLX3, DMAC1, DMRT3, DMRTC1, DMXL1, DNAAF10, DNAAF2, DNAAF4, DNAJA1, DNAJC1, DNAJC12, DNAJC17, DNAJC18, DNAJC25, DNAJC27, DNAJC3, DNAJC9, DNER, DNMT3A, DOK5, DOK6, DOP1A, DPH5, DPH6, DPH7, DPM1, DPP10, DPP3, DPP7, DPYSL2, DPYSL4, DPYSL5, DRAXIN, DRC1, DRG1, DSTN, DTD1, DTWD1, DUS2, DUSP10, DUSP12, DYNC2LI1, DYNLL1, DYNLRB1, DYNLT1, DYNLT2B, DYNLT3, E2F3, EBF2, EBP, ECHS1, EDEM2, EDF1, EEF1AKMT2, EEF1B2, EEF1G, EEF2, EEF2KMT, EFCAB11, EFCAB7, EFNA4, EFS, EHBP1, EI24, EIF1AD, EIF2B1, EIF2S2, EIF2S3, EIF3E, EIF3M, EIF4E, EIF4E2, EIF4EBP1, EIF4G1, EIF5A, EIPR1, ELAPOR2, ELAVL1, ELF2, ELOC, ELOVL2, ELOVL5, ELP3, ELP6, EMC10, EMC2, EMG1, EMID1, EML2, EML6, EMX2, ENAH, ENKUR, ENO1, EOLA2, EPB41L3, EPCAM, EPDR1, EPG5, EPHA5, EPHB2, EPN2, EPOR, ERH, ERP29, ESYT2, EXD3, EXOC1, EXOC2, EXOSC5, EXOSC7, EXTL3, FAAP20, FABP6, FADD, FADS3, FAHD2A, FAM110B, FAM124A, FAM162A, FAM174A, FAM177A1, FAM204A, FAM227B, FAM241A, FAM241B, FAM32A, FAM81A, FAR1, FARS2, FARSB, FAT3, FAXC, FBL, FBLIM1, FBN2, FBXL12, FBXL5, FBXO11, FBXO36, FBXO42, FBXO8, FCGRT, FDFT1, FDPS, FDX1, FEZ1, FGF13, FGGY, FH, FHL1, FHOD3, FKBP3, FKBP4, FLNB, FLOT2, FMNL2, FNBP1L, FNIP1, FNTA, FOCAD, FOXK2, FOXP2, FRMD4B, FRS2, FSTL3, FSTL5, FTO, FUBP3, FUT9, FXN, FXR1, FXYD6, FYN, FZD3, GABARAPL2, GABRA2, GABRB1, GAK, GALNT11, GALNT13, GALNT18, GALNT9, GAMT, GAN, GAP43, GAPDH, GAREM2, GARIN1B, GART, GAS6, GATD3, GBE1, GCA, GCHFR, GCLM, GCNT1, GCNT4, GDAP1L1, GDAP2, GEMIN2, GGN, GGT7, GK5, GKAP1, GLIPR1L2, GLO1, GLRX2, GLT1D1, GLT8D2, GLYATL2, GM2A, GMFG, GMPS, GNA13, GNAQ, GNG10, GNG4, GNL1, GNL2, GOLGA1, GOLGA4, GOLGA8A, GOLM1, GOLT1B, GON4L, GPAA1, GPAT3, GPBP1, GPC4, GPC6, GPCPD1, GPHN, GPHRB, GPM6B, GPR137B, GPR158, GPRC5C, GPRIN2, GPX7, GRB14, GREB1, GREB1L, GRHL1, GRIA1, GRIA2, GRIA3, GRIP1, GRIP2, GRIPAP1, GRK3, GRM1, GRPEL1, GSTO1, GTF2B, GTF2F2, GTF2H1, GTF2H2C, GTF2I, GTF3C3, GUK1, GULP1, GYPC, H2AC6, H2BC11, H2BC5, H3-3A, HABP4, HADHB, HAX1, HBS1L, HCST, HDAC2, HDDC2, HDGF, HDGFL3, HDHD3, HEATR5B, HEBP2, HERPUD2, HEY2, HIBADH, HIGD1A, HIKESHI, HILPDA, HIP1, HIPK3, HIVEP2, HKDC1, HLA-DMA, HLA-DPA1, HMGA1, HMGA2, HMGB1, HMGB3, HMGCLL1, HMGCS1, HMGN3, HNRNPF, HNRNPH1, HNRNPK, HOOK3, HOXD3, HPCA, HPF1, HS3ST5, HS6ST2, HSF1, HSP90AA1, HSP90AB1, HSPE1, HSPE1-MOB4, HTATSF1, HTR2C, HUWE1, HYCC2, IBTK, ICAM5, ICE2, IDH3B, IDH3G, IDNK, IDUA, IER3IP1, IFI44, IFT25, IFT43, IFT57, IFT74, IGBP1, IGF2BP1, IGF2BP3, IGFBP2, IGFBP6, IGFL2, IGFL4, IGSF1, IGSF21, IL17RD, ILRUN, INA, ING1, ING4, ING5, INIP, INO80C, INPP4A, INSYN2A, INTS6, INVS, IPO7, IRAK1BP1, IRX2, ISCA1, ISG15, ISOC2, ITFG1, ITGB1BP1, ITPA, ITPRID2, JAK2, JAM2, JARID2, JAZF1, JDP2, JMJD1C, KAZN, KBTBD2, KCNH7, KCNK10, KCNK6, KCTD20, KDELR2, KDELR3, KDM2B, KDM3B, KDM4B, KDM4C, KDM5A, KDM5C, KHDRBS2, KIAA1328, KIAA1958, KIDINS220, KIF27, KIF5B, KIF5C, KIF9, KIFC1, KLF12, KLF16, KLF3, KLHL2, KLHL24, KLHL28, KLHL9, KLRG1, KPNA3, KPNA5, KPTN, KRABD5, KRT222, KRTCAP2, LACTB, LAMP1, LAMP2, LAMP5, LAMTOR4, LARP1B, LAS1L, LCMT1, LDLRAD3, LEMD1, LHPP, LHX2, LHX5, LHX9, LIMCH1, LIN7B, LIN7C, LMNA, LMNB1, LMO1, LNPK, LOC102723553, LOC102724023, LOC112694756, LOC728743, LONRF3, LPCAT2, LPXN, LRCH2, LRIF1, LRP2BP, LRRC37A3, LRRC3B, LRRC42, LRRC58, LRRC59, LRRC75B, LSG1, LSM10, LSM14B, LSM5, LUC7L, LUC7L2, LY6E, LYPD1, LYPLA1, LYST, M6PR, MACF1, MACIR, MACO1, MAD2L1, MAD2L2, MAGED1, MAGED2, MAGED4B, MAIP1, MANBAL, MAP2, MAP2K1, MAP2K5, MAP3K2, MAP4K1, MAP4K4, MAP6, MAP6D1, MAPK14, MAPK4, MAPRE1, MARCKS, MARCKSL1, MARK1, MARVELD3, MAST1, MAX, MBD1, MBD4, MBD5, MBOAT1, MBOAT2, MBOAT7, MCEE, MCF2L, MCTS1, MCUR1, MDC1, MDH1, MDH2, MDK, MEAF6, MED10, MED21, MED27, MED28, MED6, MED8, MEF2A, MEIS2, MEIS3, MELK, MEST, METTL13, METTL14, METTL23, MGAT5, MGMT, MGST1, MGST3, MICU1, MICU2, MID1, MIER2, MINDY2, MIPEP, MKKS, MKRN1, MLEC, MLF2, MLLT11, MMP24OS, MMS19, MMUT, MNAT1, MND1, MOB1A, MOB1B, MOB4, MORF4L2, MPDZ, MPG, MPHOSPH8, MPP7, MPPED2, MPZ, MRPL1, MRPL27, MRPL36, MRPL40, MRPL41, MRPL42, MRPL43, MRPL44, MRPL47, MRPL48, MRPL54, MRPS10, MRPS18C, MRPS27, MRPS28, MRPS35, MRTFA, MSMO1, MSRA, MSRB2, MTA3, MTCL3, MTERF4, MTG1, MTHFD2, MTHFS, MTHFSD, MTMR3, MTPN, MTX1, MUL1, MVD, MXD1, MXD3, MXI1, MYH10, MYNN, MYO10, MYO16, MYO1E, MYT1, MZT2A, NAA38, NADSYN1, NAE1, NAF1, NALCN, NANS, NAP1L1, NAV2, NBAS, NBPF1, NBPF15, NCAM1, NCBP3, NCKAP5, NCOA5, NCOR1, NCOR2, NDST1, NDUFA3, NDUFAF4, NDUFAF5, NDUFB2, NDUFB4, NDUFB5, NDUFB7, NDUFC1, NDUFS4, NDUFS5, NDUFS6, NECTIN1, NECTIN2, NEK6, NELFA, NELL2, NES, NEURL1, NEURL3, NEUROD6, NFIL3, NFIX, NFYA, NGRN, NHP2, NICOL1, NID1, NIPBL, NLGN2, NME7, NMNAT1, NMNAT2, NOL12, NOSIP, NPAS3, NPHP4, NPM1, NPPC, NQO2, NR6A1, NRDC, NRG2, NRN1, NRSN2, NSDHL, NSG2, NSMAF, NSMCE1, NSMCE2, NTF3, NTM, NTMT1, NTN1, NTRK2, NTRK3, NTS, NUB1, NUBP2, NUCB2, NUDC, NUDCD3, NUDT12, NUDT15, NUDT3, NUMA1, NUP153, NUP205, NUP210, NUP43, NUP98, NUTM2E, NXPE3, NXPH1, NYAP1, OAF, OAZ1, OBI1, OCIAD2, ODAD2, OGA, OLA1, OLFM1, OLFM3, OPHN1, OPTN, ORC3, ORC5, OSBPL11, OSBPL1A, OSBPL8, P4HA1, PACRGL, PAFAH1B2, PAGR1, PAICS, PAIP2, PAIP2B, PAK2, PAK5, PANK1, PANK3, PAPSS1, PAQR9, PARN, PARP16, PARP6, PATL1, PAWR, PBDC1, PBLD, PBRM1, PBX3, PCBP4, PCCA, PCDH1, PCGF2, PCID2, PCLO, PCMT1, PCMTD1, PCNA, PCP4L1, PCSK1N, PCSK2, PCTP, PCYT1A, PDCD4, PDCL3, PDE1A, PDE4D, PDGFC, PDHA1, PDHX, PDIA6, PDK1, PDSS2, PDXDC1, PDXK, PDZD2, PDZRN3, PELP1, PEPD, PEX13, PEX14, PFDN2, PFKFB2, PFKFB3, PFKFB4, PFKL, PFKP, PGBD1, PGK1, PGRMC1, PGS1, PHACTR4, PHF12, PHF14, PHF20L1, PHF5A, PHF7, PHIP, PHKB, PHLDA3, PHRF1, PHYHIPL, PIANP, PIBF1, PICALM, PID1, PIGF, PIGL, PIGU, PIH1D2, PIK3CB, PIKFYVE, PIP4P2, PKIA, PKIB, PLA2G12A, PLAAT1, PLCL2, PLEKHA6, PLEKHA8, PLGRKT, PLIN2, PLPBP, PLPPR1, PLRG1, PLSCR5, PLXNA2, PM20D2, PMS1, PMVK, PODXL2, POFUT4, POLA2, POLDIP2, POLK, POMK, POP7, POTEF, POU6F1, PPARA, PPARD, PPDPF, PPEF1, PPHLN1, PPIL4, PPIL6, PPM1D, PPM1H, PPOX, PPP1R14C, PPP1R1A, PPP2R3B, PPP3CA, PPP3CC, PPP4R3B, PPP6R3, PQBP1, PRCD, PRDM2, PRDX5, PRDX6, PREX2, PRMT1, PRMT8, PRNP, PRP4K, PRPF18, PRPF38A, PRPF40A, PRPF6, PRPSAP1, PRR5L, PRTFDC1, PRXL2A, PSAP, PSCA, PSD, PSIP1, PSMA1, PSMA3, PSMA5, PSMA6, PSMB4, PSMB7, PSMC4, PSMD14, PSMD4, PSMD8, PSMD9, PSMG2, PSTPIP2, PTGDS, PTGIS, PTMA, PTMS, PTN, PTPMT1, PTPN13, PTPRA, PTPRG, PTPRJ, PTPRK, PTPRN2, PTS, PUF60, PUM2, PUM3, PUS10, PXDC1, PXMP2, PYGL, QDPR, QKI, R3HCC1, R3HDM1, R3HDM2, RAB10, RAB22A, RAB28, RAB3A, RAB3GAP2, RAB4A, RAB5A, RAB5IF, RAB7A, RAB8B, RABEPK, RABGAP1, RABGAP1L, RABGEF1, RAD1, RAD21, RAD52, RAD9A, RAE1, RAI1, RALGAPA2, RALGAPB, RALYL, RAMAC, RANBP1, RANBP9, RAP1A, RAP1GDS1, RASA1, RASAL2, RASGRF1, RASIP1, RASSF2, RBAK-RBAKDN, RBBP5, RBCK1, RBM11, RBM19, RBMS3, RBMX, RBX1, RCC1, RCHY1, RCN2, RCN3, RCOR3, RDH14, RECQL, REEP1, RER1, REXO5, RFLNA, RFX3, RFX4, RFX7, RFXANK, RGS17, RGS20, RGS9, RHEB, RHOJ, RHOT1, RIPK2, RLF, RLIM, RMDN1, RNASE4, RNASET2, RND2, RNF13, RNF187, RNF24, RNFT2, ROBO1, ROBO3, RPA1, RPA2, RPE, RPF1, RPF2, RPL10, RPL14, RPL18A, RPL28, RPL32, RPL34, RPL36AL, RPL37A, RPN1, RPN2, RPP30, RPS10, RPS12, RPS14, RPS15A, RPS16, RPS19BP1, RPS27, RPS29, RRAS2, RRP1, RRP1B, RSU1, RTCB, RTKN2, RTN1, RUBCN, RUFY2, RWDD4, SAAL1, SACM1L, SAE1, SAP18, SAP30, SAP30L, SAR1A, SAR1B, SARS1, SATL1, SBDS, SBNO1, SCAF11, SCAI, SCAMP1, SCAPER, SCFD1, SCFD2, SCG2, SCG5, SCML1, SCP2, SDCCAG8, SDHAF2, SDHAF3, SDSL, SEC11C, SEC22B, SEC31A, SEC61A1, SEC61G, SELENOF, SELENOM, SELENOO, SELENOS, SELENOT, SELENOW, SEMA6A, SENP7, SEPTIN11, SEPTIN2, SEPTIN7, SERGEF, SERINC5, SERP1, SERPINI1, SET, SETBP1, SEZ6L, SF1, SFT2D1, SFTPD, SGCG, SH3BGR, SH3BGRL, SH3BP4, SH3D19, SH3GL2, SH3RF3, SHTN1, SIK2, SIL1, SIRAL2, SKP1, SLAIN2, SLBP, SLC12A1, SLC16A7, SLC17A5, SLC18B1, SLC22A5, SLC25A12, SLC25A14, SLC25A16, SLC25A23, SLC25A24, SLC25A25, SLC25A32, SLC25A36, SLC25A42, SLC25A51, SLC25A53, SLC27A5, SLC30A6, SLC35B3, SLC35C1, SLC35F3, SLC35H1, SLC36A4, SLC38A1, SLC38A6, SLC41A2, SLC4A4, SLC5A3, SLC75A1, SLC7A1, SLC9D1, SLCO1B1, SLCO1C1, SLF1, SLK, SLMAP, SMAP1, SMARCAD1, SMC2, SMCHD1, SMCO4, SMDT1, SMG6, SMIM11, SMIM45, SMS, SMU1, SMURF1, SMYD3, SNAP23, SNAP25, SNAPC2, SNAPC4, SNCAIP, SND1, SNN, SNRNP35, SNRNP40, SNRNP70, SNRPA, SNRPA1, SNRPC, SNRPD1, SNRPD3, SNRPN, SNU13, SNX13, SNX18, SNX2, SNX25, SNX6, SNX7, SOBP, SOD2, SOS2, SOX5, SP140L, SPAG16, SPAG9, SPART, SPATA17, SPATC1L, SPCS1, SPDL1, SPECC1L, SPEN, SPHK2, SPHKAP, SPICE1, SPIDR, SPIN2B, SPINK1, SPIRE1, SPNS3, SPRED2, SPRYD7, SPSB4, SPTBN1, SPTLC2, SQSTM1, SRGAP2C, SRP9, SRPRB, SRRT, SRSF9, SSBP1, SSBP2, SSBP4, SSC4D, ST13, ST20-MTHFS, ST6GAL2, ST8SIA4, STAC, STAG1, STC2, STEEP1, STIM2, STK17A, STK33, STK39, STMN4, STRBP, STS, STX18, STX2, STX5, STX6, STXBP3, STXBP5L, STYXL1, SUCLA2, SUCLG1, SUDS3, SUFU, SUGCT, SULT2B1, SUMO3, SUPT3H, SUSD4, SUV39H2, SUZ12, SVBP, SVIL, SYNCRIP, SYNDIG1, SYNE2, SYNGR4, SYNJ1, SYNRG, SYT1, SYT13, SYT14, TAC1, TAF3, TAF4B, TAFA5, TAGLN3, TARS3, TBC1D22A, TBC1D3H, TBC1D8, TBC1D9B, TBCA, TBCB, TBCD, TCEA1, TCEAL4, TCEAL8, TCERG1L, TCF12, TCF3, TCFL5, TDP2, TDRD3, TDRP, TEAD1, TENM4, TET1, TEX9, TFAP2B, TFG, THOC7, THRAP3, THSD7A, TIA1, TIAM1, TIAM2, TIGD4, TIMM10, TIMM17A, TIMM17B, TIMM23B, TIMMDC1, TIPIN, TJP1, TLE1, TLN1, TLN2, TMEM100, TMEM106B, TMEM108, TMEM117, TMEM120A, TMEM121, TMEM128, TMEM14B, TMEM160, TMEM163, TMEM167A, TMEM177, TMEM179, TMEM230, TMEM258, TMEM260, TMEM38B, TMEM39A, TMEM39B, TMEM42, TMEM44, TMEM47, TMEM50B, TMEM53, TMEM65, TMEM68, TMEM8B, TMOD2, TMSB4X, TMTC1, TMTC2, TNPO1, TNR, TNS3, TOLLIP, TOMM6, TP53, TP53I13, TPGS1, TPGS2, TPST1, TRAPPC5, TRAPPC6B, TRH, TRIM13, TRIM24, TRIM27, TRIM4, TRIM44, TRIM66, TRIO, TRIP11, TRMT11, TRMT13, TRMT61B, TRMT9B, TRPC4AP, TSG101, TSGA13, TSKS, TSLIG1, TSLIG2, TSNARE1, TSNAX, TSPAN1, TSPAN11, TSPAN17, TSPAN3, TSPAN4, TSPAN6, TSPO, TSPYL2, TSTD3P, TTC13, TTC19, TTC28, TTC33, TTL, TTYH1, TUBA1C, TUBB3, TUBB6, TUBGCP3, TULP3, TUSC3, TUT7, TVP23C, TWSG1, TXLNG, TXNDC11, TXNDC15, TXNL1, UAP1, UBAC1, UBAP1, UBAP2L, UBC, UBE2D2, UBE2D3, UBE2E1, UBE2E2, UBE2F, UBE2K, UBE2V1, UBE2V2, UBE4A, UBL5, UBTD1, UBTD2, UBTF, UBXN4, UBXN6, UCHL1, UCHL5, UFC1, UFL1, UGCG, UGGT1, UGGT2, UMAD1, UNC13B, UNC50, UNC79, UPF3B, UPRT, UQCRC2, UQCRH, URGCP, UROS, USP15, USP22, USP24, USP33, USP47, USP48, UTP11, UTP18, UTP23, UXT, VASP, VBP1, VDAC1, VDAC2, VEGFB, VEPH1, VGF, VGLL4, VIM, VIPAS39, VPS13B, VPS13C, VPS18, VPS26B, VPS36, VPS37D, VPS4B, VRK1, VRK3, VSIG10, VSNL1, VTI1A, WASL, WDFY1, WDFY2, WDPCP, WDR41, WDR70, WDR82, WRN, WRNIP1, WSB1, WSCD2, XKR4, XKR6, XPA, XPOT, XRCC6, XYLT2, YARS2, YBEY, YEATS2, YIPF6, YTHDC1, YWHAE, YWHAH, YWHAQ, ZBBX, ZBTB20, ZBTB35, ZBTB44, ZBTB8A, ZC3H12C, ZC3H15, ZC3H4, ZC4H2, ZCCHC17, ZFAND1, ZFP2, ZFP62, ZFP82, ZFP90, ZFR2, ZIC1, ZKSCAN5, ZMYND8, ZNF112, ZNF14, ZNF140, ZNF141, ZNF157, ZNF160, ZNF217, ZNF227, ZNF234, ZNF235, ZNF25, ZNF251, ZNF263, ZNF264, ZNF331, ZNF33A, ZNF34, ZNF350, ZNF365, ZNF384, ZNF391, ZNF428, ZNF429, ZNF433, ZNF440, ZNF462, ZNF467, ZNF471, ZNF48, ZNF483, ZNF484, ZNF536, ZNF544, ZNF554, ZNF558, ZNF566, ZNF573, ZNF575, ZNF580, ZNF581, ZNF583, ZNF605, ZNF616, ZNF620, ZNF624, ZNF638, ZNF653, ZNF654, ZNF66, ZNF665, ZNF672, ZNF674, ZNF675, ZNF680, ZNF681, ZNF682, ZNF684, ZNF69, ZNF708, ZNF713, ZNF718, ZNF721, ZNF730, ZNF732, ZNF736, ZNF737, ZNF738, ZNF764, ZNF772, ZNF775, ZNF777, ZNF793, ZNF808, ZNF814, ZNF823, ZNF841, ZNF85, ZNF852, ZNF891, ZNF892, ZNF91, ZNF93, ZNG1A, ZNHIT3, ZNRF1, ZRANB1, ZRSR2, ZSCAN16, ZSCAN23, ZSWIM7
Column: NIHMS1948188-supplement-4.xlsx-ST3A-Unnamed_6

Genes (530): AACS, AAGAB, ABCD4, ABI2, ACACA, ACAT2, ACD, ACSS2, ACTR10, ADAM15, ADGRG1, AGPAT4, AGPAT5, AGPS, AKR1A1, ALAD, ALDH3A2, ALG1, ALG5, ALG6, AMPD2, ANKRA2, ANKRD12, ANKRD13C, ANKRD54, ANKS3, AP2A2, AP4M1, ARFGAP2, ARHGEF4, ARHGEF7, ARL1, ARMC1, ARPC2, ARRB2, ASGR1, ATP1B3, ATP6V1H, ATPAF1, AZIN2, BABAM1, BAG6, BBS1, BCAR1, BFAR, BTRC, C17orf75, C1orf35, C20orf96, C2orf80, C4orf33, CA14, CA8, CAP2, CAST, CCAR2, CCDC136, CCDC25, CCDC47, CCM2, CCZ1B, CD46, CDK5RAP3, CDK7, CDK8, CELF2, CENPK, CENPU, CEP350, CHEK2, CIMAP3, CLASP2, CLASRP, CLINT1, CLIP1, CLIP4, CNBP, CNDP2, CNOT2, CNTN1, COASY, COMMD3, COPB2, CPEB1, CPEB4, CPSF4, CRLS1, CTCF, CTNNA1, CXXC1, CYB5R4, D2HGDH, DAP3, DCAF13, DCTN1, DDB2, DDX42, DERL2, DGKZ, DGUOK, DHRS1, DHRS4, DIXDC1, DLG3, DNM1, DONSON, DRG2, DYNC1H1, DYNC2I2, DZIP1, ECSIT, EDEM2, EED, EHMT1, EIF2A, EIF2AK2, EIF2B5, EIF2D, EIF3G, EIF3I, ELP2, EPN2, EVI5L, EXOC2, EZH2, FAM193B, FAM234A, FASN, FASTKD4, FBXL2, FBXO32, FBXO38, FERMT2, FERRY3, FIG4, FLAD1, FLOT1, FLOT2, FNBP1L, FNDC3A, FSD1L, FUCA2, GALE, GAS6, GBF1, GGA1, GIGYF2, GLA, GMPPB, GNB1L, GNB5, GNPDA2, GOLGA4, GOLPH3L, GPATCH2L, GPBP1, GPN3, GPSM1, GRIPAP1, GSN, GSTA4, GTF2I, GTPBP10, GTPBP3, HAT1, HAUS1, HAUS4, HAUS8, HDAC11, HDAC8, HEATR6, HEMK1, HINFP, HIP1R, HMCES, HMGCL, HMGCS1, HNRNPH1, HNRNPM, HNRNPR, HSD17B4, HSDL2, HSPE1-MOB4, HYI, ICAM5, IFRD2, IFT25, IFTAP, IGSF21, IKBKG, IMMP1L, ING3, ING4, IP6K2, IQCK, ITGAV, ITGB3BP, ITPRID2, IVD, KATNBL1, KDM3B, KIAA1191, KLC1, KTN1, KYAT3, LARP1B, LBR, LCMT1, LETMD1, LGMN, LNPK, LOC102724594, LPCAT4, LRPPRC, LRRC37B, LRRCC1, LRRFIP1, LRSAM1, MACO1, MACROH2A1, MAEA, MAP1S, MAP2, MAPK8, MAPK8IP3, MAPKAP1, MARK3, MBOAT2, MCM4, MED15, MEMO1, METTL3, METTL5, MFF, MFN1, MICA, MICAL1, MINK1, MIOS, MISO1, MKS1, MLST8, MND1, MPRIP, MRNIP, MRPL22, MRPL52, MRS2, MTM1, MTMR14, MTMR2, MVK, MYOM2, MYT1, NADK2, NARS2, NDFIP2, NDUFAF6, NDUFS1, NDUFS3, NEDD1, NEDD4L, NFE2L1, NIPBL, NIT2, NME4, NNT, NOA1, NOC4L, NOL10, NOMO2, NPRL2, NPRL3, NUP188, NUP42, NUP54, NUP88, NVL, OGFRL1, ORC5, OSBPL1A, P3H1, P3H3, P4HA1, P4HA2, PABPC1, PACRGL, PAK3, PCBP2, PCCA, PCCB, PCGF6, PCIF1, PCM1, PDHX, PDIA5, PDXDC1, PEPD, PEX16, PEX7, PHF14, PHF20, PHKB, PHLDB3, PI4KA, PIDD1, PIGX, PITRM1, PKM, PMM2, PNCK, POC1B, POLA2, POLB, POLL, POLR2J3, PPIL3, PPOX, PPP1R1A, PPP2R2D, PPP2R3C, PRDM2, PRIM2, PRKAR1B, PRMT5, PRP4K, PRPF18, PSMD13, PSMD2, PSPC1, PTBP1, PTGES2, PTGES3, PTK7, PTPN18, PUM3, R3HDM1, RAB40C, RAB6A, RABEPK, RABL2A, RACK1, RAD50, RAD51C, RAD51D, RANBP17, RANBP3, RAP1GDS1, RARS2, RASA1, RASGRP2, RBL2, RBM5, RBM6, RBMX, RCC1L, RCOR3, REXO2, RFLNA, RGS12, RHBDD3, RHCE, RHOT2, RIOK1, RMDN3, RMND1, RNASET2, RNF121, RNFT1, RPAIN, RRAGD, RUSF1, SACS, SAFB, SCPEP1, SDCCAG8, SDHA, SEC24D, SEMA5B, SERF2, SETD3, SF3A3, SFSWAP, SGSM3, SH3BP4, SH3GLB2, SHMT1, SHMT2, SLC23A2, SLC25A14, SLC25A23, SLC25A26, SLC27A3, SLC35A3, SLC35B3, SLC39A13, SLC66A2, SLC67A1, SLC71A2, SLC75A1, SLC9D1, SLTM, SLX9, SMARCA2, SMARCE1, SNCAIP, SNRPN, SNX14, SP140L, SPPL2B, SPTBN1, SREBF2, SRFBP1, SSBP2, SSBP3, SSR1, ST18, STRADB, STX6, STX8, STYXL1, SUDS3, SUGP2, SUMF2, SUN1, SUPT20H, SUSD4, TAF1B, TAFAZZIN, TASOR, TASP1, TBC1D23, TCAIM, TCF3, TCTN1, TDP2, TDRKH, TENT2, TERF2, TEX9, TFCP2, TFDP1, THUMPD2, THUMPD3, TIAL1, TINF2, TM7SF3, TM9SF2, TMEM120A, TMEM138, TMEM39A, TMEM39B, TMEM50B, TMEM8B, TMOD2, TMTC4, TNRC18, TOM1, TOM1L1, TOP2A, TPD52, TPM1, TPM3, TPRA1, TRIM16, TRIP11, TRMT1, TRUB2, TSEN54, TSLIG1, TSLIG3C, TSPAN2, TTC13, TTC9C, TUBE1, TULP3, TWSG1, TYW5, U2AF1, UBA1, UBA5, UBAC2, UBE2B, UBE2D4, UCKL1, UGGT2, UIMC1, UPF3A, UPP1, USF1, USP10, USP5, VAPB, VIPAS39, VIRMA, VLDLR, VPS13C, VPS28, VPS33A, VPS53, VRK3, WDR1, WDR18, WDR45B, WDR55, WDR83, WDSUB1, WIPI1, XPA, YAF2, YEATS4, YIPF2, YME1L1, YPEL4, ZBTB48, ZC3H14, ZFR, ZFYVE27, ZMYM2, ZMYM4, ZMYM5, ZNF148, ZNF326, ZNF410, ZNF577, ZNF654, ZNG1A, ZNG1E, ZSCAN32, ZZZ3
Column: NIHMS1948188-supplement-4.xlsx-ST3B-Unnamed_1

Genes (102): ABCD4, ABI2, ACD, AKR1A1, ALG5, ANKRD12, ARFGAP2, ARL1, ARMC1, ARPC2, ARRB2, CAST, CCDC25, CCM2, CELF2, CENPU, CLIP1, COMMD3, CRLS1, DAP3, DDX42, DERL2, DGUOK, DONSON, EIF2A, EIF2D, FLOT1, FNBP1L, FUCA2, GOLGA4, GPBP1, GSTA4, HAT1, HMGCL, HMGCS1, HNRNPM, HNRNPR, HSDL2, ING4, KIAA1191, KLC1, LCMT1, LOC102724594, LRRFIP1, MACROH2A1, MARK3, METTL5, MFF, MRPL22, MYOM2, NOC4L, NUP42, NUP54, PACRGL, PAK3, PCM1, PIGX, PPIL3, PPP2R3C, PRPF18, PSMD13, PTGES3, RABEPK, RAP1GDS1, RARS2, RBM6, RBMX, RCC1L, RHBDD3, RMND1, RNASET2, RPAIN, RRAGD, SDCCAG8, SH3GLB2, SHMT2, SLC27A3, SLC66A2, SLC75A1, SMARCE1, SNRPN, SSBP2, SUN1, SUPT20H, TBC1D23, TPD52, TPM1, TPM3, TSLIG3C, U2AF1, UBAC2, UBE2B, UPF3A, UPP1, USP5, VAPB, VPS13C, VPS28, VRK3, XPA, ZNG1A, ZNG1E
Column: NIHMS1948188-supplement-6.xlsx-Table_S5-Unnamed_1

Paper: PMC10842930
